Source: Rummagene, which extracts columns of genes from supplementary tables. Genes are given as human symbols even where the study used another organism, and not in the table's order.

Genes (9): APC, CDH1, CDKN2A, DAPK1, IGF2, MGMT, MLH1, NEUROG1, WIF1
Column: oncotarget-08-61239.nxml--DNA_methylation_status
Caption: CRC risk was significantly associated with the methylation of DAPK1, IGF**2**  Associations between methylation at individual genes, MRS_10 and the risk of CRCAPCCDH1CDKN2ADAPK1IGF2MGMTMINT31MLH1NEUROG1WIF1MRS_10

Paper: PMC5617420
